Paper: PMC9868347
Source: Rummagene, which extracts columns of genes from supplementary tables. Genes are given as human symbols even where the study used another organism, and not in the table's order.

Column: RMB2-22-e12498.nxml--Gene_symbol
Caption: as upregulated genes and TLR4, DEPTOR, and RASGRP2 as downregulated genes (Tables 4 and **5**)  Genes downregulated genes in decidual human endometrial stromal cells upon treatment with platelet‐rich plasmaOMDSPARCL1IGFBP1IGFBPL1CFHSSTTLR4SIPA1L2DEPTORTMEM132CAPOOCLEC2DASPNMGPSLC7A2SLC2A1ECM2LINC00707CDKN1CPYGMSORCS1SH3GL2FAM89AMIR1182LSAMPPODNL1RASGRP2SLC10A6CMIPVSIG1PLXNA4EFEMP1SRGNTMEM132BACKR3ESYT3ATP8A2RGCCOXTRMCAMLOC374443OLFML2BSEMA3BSPHK1ODC1PXYLP1
Genes (43): ACKR3, APOO, ASPN, ATP8A2, CDKN1C, CFH, CLEC2D, CMIP, DEPTOR, ECM2, EFEMP1, ESYT3, FAM89A, IGFBP1, IGFBPL1, LSAMP, MCAM, MGP, ODC1, OLFML2B, OMD, OXTR, PLXNA4, PODNL1, PXYLP1, PYGM, RASGRP2, RGCC, SEMA3B, SH3GL2, SIPA1L2, SLC10A6, SLC2A1, SLC7A2, SORCS1, SPARCL1, SPHK1, SRGN, SST, TLR4, TMEM132B, TMEM132C, VSIG1
